Paper: PMC4476109
Source: Rummagene, which extracts columns of genes from supplementary tables. Genes are given as human symbols even where the study used another organism, and not in the table's order.

Column: srep11541-s1.pdf-1-siPKACA_2
Caption: Supplementary Information
Genes (6): ACTB, CD44, CLIC4, ITGB1, VEGFC, WNT9A
